Paper: PMC12779027
Gene lists read by software from the paper's tables and supplementary files (Rummagene). Names were converted to human gene symbols, whatever the organism studied; row order is not kept.

Column: MedSci_55-6-1394_Supplementary-Data-3.pdf-7-HOXB13
Genes (5): HOXB13, MAFF, SIX1, SOX7, SPIB

Column: MedSci_55-6-1394_Supplementary-Data-3.pdf-16-Unnamed_2
Genes (7): ATF3, CEBPD, FOS, MAFF, SIX1, SPIB, TF
